Paper: PMC13753672 (part 34 of 61)
Source: Rummagene, which extracts columns of genes from supplementary tables. Genes are given as human symbols even where the study used another organism, and not in the table's order.

Column: PTR-40-6154-s001.xlsx-Sheet1-Unnamed_94
Genes (2481): SUMF2, SCRIB, NPC1, SMYD3, AWAT2, ARHGAP44, TMEM120B, CDIPT, RNF183, DRG2, APOE, AAGAB, HSDL1, TBC1D10A, UBA52, HYAL2, MRPS10, MOAP1, TMEM161A, NUDT8, FASTKD4, CELSR1, DDX51, ZNRD2, CAPN12, RECQL4, FANCE, FEN1, TPRA1, MYO16, PARS2, DUS1L, YBX3, GBE1, TMEM256, HOOK2, PIM3, GTF2F1, GNL1, LARP1B, GDNF, PRR13, ANAPC11, FAM216A, UNC5B, NHP2, DDRGK1, ABCB9, BOD1, TSEN2, DHX37, CD68, PPRC1, GATAD2A, GEMIN7, NDUFAB1, NECTIN2, TALDO1, CTSB, ST6GALNAC4, MED17, TSPAN9, URM1, RSAD2, ETHE1, SRPRB, SLC4A8, PSMC4, STARD3, THAP11, RBFA, FBXL15, ITGA7, TBCB, SLC37A2, POLE4, ACOX2, MFSD12, ABTB2, FGFBP1, AARSD1, POLG, DBR1, SLC20A2, IFIT1, GIPC2, CTSK, CNOT11, TRIM45, ZC3H10, PLEKHJ1, ZPR1, SLC46A1, GADD45B, PLEKHM2, MRPL37, PALD1, HTRA2, HSPA4, MMP10, SLC39A3, DUSP1, HSD17B8, RCAN1, MROH8, PA2G4, SAE1, SLC61A1, MED28, ERCC8, ARMC7, GPN2, PEX14, BAG1, UHRF1, TSEN54, ANKS1A, RAB31, NDC1, PDIA4, MOCS1, MAD1L1, CYP1A1, OTULIN, PRUNE1, XPC, SEPTIN1, SLC67A2, PRKRIP1, CHID1, GTF2IRD1, CDC25A, TTF2, AMFR, ABITRAM, CCDC181, H4C3, RPA1, SLC19A1, DUSP4, DPH1, UBOX5, TMEM132A, ZBTB17, PRSS16, MRPL15, MTHFD2, ZBTB21, CD151, LMF1, ITGB2, INTS7, SMG9, GET4, ALAD, RING1, BPNT1, FCSK, VAT1, SART3, PSMD9, NUP35, INIP, CHAC1, EAF1, APRT, RPP25L, ODC1, SNRNP25, EIF3F, BANP, PPCS, UNC119, PTDSS1, H2AZ1, NECTIN1, DYRK3, CSF1R, CLPB, NCLN, RPS6KA4, STX1A, RPS20, USP36, MYOM2, SLC33A2, PARD6A, PPCDC, SCAND1, DPM3, PAK1IP1, HSPBP1, PLK3, TMEM150A, PRMT5, WDR62, ABHD11, LYSMD1, LGALS3, LEMD2, COASY, RPTOR, POLR1E, GFOD2, TNFRSF10B, UBE2J2, AVIL, TOB2, NAPA, PFKFB4, UBE2T, BRI3BP, ALKBH6, SPSB3, ISG15, TWF2, RNF7, PDCD2, TMEM50B, NDUFC2, SLC39A11, RUNDC3A, KLHDC4, TDRP, FOXRED1, GADD45A, ASGR1, PSMD13, RAB43, SRC, CLNS1A, PUSL1, PES1, PSME3, DNAJB1, ADCK1, DMRTA2, LTBR, ADPRH, ALKBH2, PRDX6, JOSD1, PITPNM1, GCSH, CIART, CD72, STBD1, DIABLO, NOA1, CYP26B1, LZTS1, TREML4, TMEM238, CNKSR1, GUCD1, RPLP0, DDIT4, GALM, COQ5, ADCK5, BNIP5, SAC3D1, VPS51, COPS7B, PLET1, SLC25A5, HIRA, PSMA2, GALNT10, GFER, IPO13, BDKRB1, NOLC1, ATP1A3, CLCN7, RPN1, MIGA2, TRMT61A, HDAC6, ADSL, CDK2AP2, PLEKHO1, DHRS3, BOLA1, STOML3, GPR19, COMMD5, RCC1, BRME1, ALDH2, ZMAT5, TOR2A, FBXO6, ZDHHC18, TIGIT, CPNE9, NTF4, TMEM185B, MTG1, STRADA, MVB12A, WDR54, TAF1C, RPL9, LIMK1, BRICD5, PPP1R14B, ARHGAP22, DCBLD1, SNX15, KLK9, RETREG3, ASPRV1, NDUFS8, RRP12, ELP5, HMGXB3, GALK1, RPS16, NUDT16L1, ORC1, PRR7, SLC35C1, LIPT2, SEC13, ADRM1, CTDP1, LOXL4, LSM7, GSTM4, SAP30BP, PRPF4, IFRD1, TMEM38A, YARS1, IL4R, ZXDA, TRAIP, ATF4, BRMS1, TOMM22, SPR, ATP13A2, METTL13, CDCA7, APEX2, CDCA5, GPR137B, PCBP1, BZW2, TAF6, TRIP13, AUNIP, LRFN4, DGCR8, PABPC4, ISCU, MKRN1, CIAPIN1, PARVB, RTN4IP1, HAUS4, ABCB6, CHCHD10, EXO1, SF3A2, ACTR1B, ASRGL1, GRPEL2, RNF126, CNBD2, SPI1, AQP9, RNF187, TP53, LAMTOR1, HAUS8, MRPL27, OGFR, MRPL55, TRAPPC2L, GRN, SLPI, SMARCD2, CEP85, TIMELESS, CHPF, VPS26C, OSBPL2, HSD17B10, URGCP, ITK, MCFD2, EIPR1, PRMT6, PAQR3, IPO4, MRPL36, PYCR3, UQCC2, NPHP4, POMGNT1, THOP1, NUP50, HBEGF, FDXR, MCM6, MEF2B, SSNA1, PNKP, AGRP, SEMA3G, ZBTB3, TSPAN5, AOPEP, TOP3A, BPGM, SHKBP1, DPF2, RXRB, ETV4, UFSP1, S100A3, AMHR2, THEM6, MRPS6, ADA, GCLC, PPP1R11, EVA1C, COX7A2L, TMEM186, FLYWCH1, ALG5, ANGPTL6, FOSL1, PRMT1, SRXN1, TEAD4, ELP1, SLC22A23, UMPS, CYTH4, NDUFB9, TRIM36, FGFR1, BLOC1S4, MRM2, MRPL58, RPL13A, PTPRN, TECTA, SIRT3, PRDX1, CTSL, MAP1LC3B, NBL1, KRT16, LZIC, CINP, NOL9, GRTP1, CCDC117, ST14, MRPL41, SDHAF1, CTNS, ANKMY1, PADI2, ALG1, BYSL, RHOC, EMC8, ABT1, HPDL, SIL1, CAVIN4, GSTA2, PIN1, GRHL2, CBR1, NUDT19, LGALS8, CCR7, POP7, RPUSD3, TMEM101, TUBA4A, TK2, SMYD1, B3GNT2, SCAMP3, IRF2BP1, RNF220, MSANTD3, UTP15, LONP1, ECEL1, HVCN1, RAB20, BOP1, GMPPB, EIF5A, MAPKAPK2, MOK, KLK6, NUDT9, RTN2, ATP5F1B, IGHMBP2, EIF3I, MED27, BIN1, RPS13, MED8, CAT, BBLN, UBE2R2, SCARB1, NDUFS7, DCTD, GTPBP3, AP2A1, GRPEL1, MMD, SERGEF, SUCLG1, COX19, EXOC3, SNRPB, TBC1D17, YBEY, TMEM201, NAT9, RAD9A, PTCD1, LRRC73, TRABD, TSFM, EIF3G, TTLL11, AMPD3, TNFRSF1B, CDSN, NRBP1, QPCTL, AK2, CTSD, SLC15A4, AKT1, GLMP, PGM1, KRT14, CASKIN1, PRKAR1B, MTIF3, TINF2, LENG9, SDHB, RASSF5, TIMMDC1, ATP5PD, IL12RB1, SIGMAR1, SOAT2, PUS1, WDR45B, MRPL38, WARS1, DPF1, NME2, ANKRD66, PDE2A, TRNAU1AP, MRPL4, HEATR3, PFDN6, XRCC2, H4C8, HGSNAT, SLC35H1, PEX11A, TMUB1, TAMALIN, NLRP3, KCNJ14, SLC25A1, ALYREF, TRMT2A, THAP4, MARS1, FGF21, ATG4B, JTB, TMEM266, KCTD13, MCM3, WRAP73, NOL10, IMP3, MTFP1, RTCA, TARBP2, GP5, AHSA1, SQOR, CHAF1A, SRRD, RXYLT1, HSPE1, TOE1, ETS2, MGAT4B, POLR2A, ABCC2, CMSS1, ABHD15, RPLP2, RITA1, TMED1, CFAP184, PSMD14, CNPPD1, ERCC2, HRAS, EMC4, ASGR2, GLUL, RPL8, AP1S1, CEBPA, NOP2, NIF3L1, DDT, LSG1, XAB2, SHMT2, CPNE2, CMTR2, TRIM32, NAGLU, DVL2, LRRC4B, ALS2, SZRD1, PSMC5, STOML2, SPSB2, BIN3, TMEM158, PNPLA2, SPRYD4, CLPTM1, RPP40, CCDC137, SNRPA1, SDCBP2, TMEM120A, USH1C, RAB3B, RDM1, RNASEH2C, MRPS34, YWHAG, KAT14, PNPO, SLC39A6, ATG101, C1QBP, CYCS, DGKZ, H3C10, EMG1, SLC66A1, PIP4K2C, CCDC85B, OASL, POLD2, RND1, CRY1, MINDY1, MDH2, TRAPPC3, PDF, EME1, POLR2L, MPI, GAA, PCNX4, DNAJA3, ZFAND2A, NR1D1, PSMB4, RPL35A, GCLM, MRPS12, RABAC1, VWA5B2, PSMD7, ACADL, CLPP, SLC25A28, PPP2CB, DCPS, PPIH, MAF1, EXOSC5, AEN, GTF2H5, PAFAH2, PPIL1, FTH1, PPM1G, GNG8, N4BP3, SNF8, SRM, NOP16, NOC2L, LRRC41, SERTAD1, SLC38A7, SNRPD2, PRDX2, MRPS26, SLC6A4, KCTD19, FNIP2, MRPL46, IQCK, HMG20B, LMNB2, GAREM2, EMB, TOMM40, BCAT1, TMEM183A, VWF, EIF3B, MEAK7, ERCC1, PTGIR, URB1, SURF6, MRPL43, GEMIN6, DHDDS, TSR2, HMGA2, ASB6, H2BC12, PELP1, PEDS1, MRPS30, TXNRD3, CBR3, PHOSPHO1, ME1, DMAC2, GET3, TMEM147, LRRC8D, WFIKKN2, DAGLB, CD320, CCDC13, TSPAN33, SMN1, ABCF2, SPHK2, DTYMK, EXOSC4, MTG2, NEDD4L, CHRND, HSF1, EIF3D, SERPINF2, GSDME, ATG16L1, LDLRAD3, NDUFB6, RPS19, GML, NEU1, G3BP1, MARCHF4, CIMAP2, ARFIP2, MRM3, ASPSCR1, TXNRD1, TOMM20, OPN3, RFC5, NEIL1, MED26, RAD54L, CTH, UBL7, NELFE, MAFF, SGPL1, MTX1, ALS2CL, CLPTM1L, TUFM, PI4K2A, ABCF3, POLR2H, TEX264, CSRNP1, FEM1A, RAVER1, GADD45G, RBX1, DNAJB2, TEN1, EFTUD2, ARHGEF10L, CC2D1A, SLC25A47, PHGDH, FBXO22, NKAIN1, ELOF1, UTP25, MAP3K10, GAK, PCOLCE2, DAPK1, VMA12, SLC39A7, TXNDC2, TCIRG1, COG1, CADM4, ZXDC, NFS1, NEDD8, TMEM177, FANCG, TMC8, PSMB6, OVCA2, NAA80, TMEM248, HMGA1, CRYAB, ATP6V1B2, MCTS2, ECD, ENKD1, NAGPA, RMP64, CCDC87, EEF1AKMT4, TMEM202, SAT1, SHQ1, SLC11A2, SUMF1, PPAT, KLHL21, BCL2L15, GON7, EPS8, VPS11, DOK7, CARS1, GNB1L, TRMT61B, FAM221B, GDE1, SLC10A3, FAF1, SLC2A1, SF3B3, TACO1, LAP3, THOC5, TNFSF9, MSMP, PRSS36, MRPL53, UQCRQ, MYDGF, SNAP47, FAM50A, CACTIN, STX8, SMYD4, FKBP11, PSMB3, MED18, GTPBP6, EIF4G1, TJAP1, TRIR, SPRING1, TIMM50, PEX10, EIF2B3, POLR1G, RPL34, SLC52A2, LCMT2, NCBP1, LEPROTL1, FDX1, RAD1, RNF8, ABR, NGRN, RPL12, MARVELD2, NDUFV1, RNASEH2A, RBM15B, COMMD4, TRMT1, ALG3, DHX38, NIP7, PPT2, CREG1, BAAT, TFAP4, REEP6, CUEDC2, BUD23, GPR180, PSMA5, PDPN, PSMB1, MTRR, GPN1, UPP1, ATP6V0D1, SLC37A4, MRPL52, MRPL2, ORMDL3, SLC25A26, ALDH18A1, PIK3R5, SPTBN4, DCTPP1, PPDPF, TMEM160, SLC25A39, TMEM39B, METTL22, GGCT, RPS29, RPL27, UQCR11, AP2S1, BAX, TMEM208, SOD1, ARHGEF4, RAB33A, TBC1D2, ATP1A1, TTLL12, SMYD5, DNAAF2, XPO5, NR1I3, SBK1, DTNBP1, NELFCD, FTSJ1, TSSC4, NCKIPSD, NUDT22, TIMM8B, PSMA3, AVPI1, TRAPPC5, RPS10, FTL, AQP8, PAM16, PPARGC1B, NIT2, ESRRA, NDUFS3, UBE2M, PHLDA1, CTSW, EEF1B2, HEATR1, HTATIP2, POMT2, NOC4L, SSTR5, SERP2, ACY1, UBAC2, AARS2, TIGAR, SRGAP1, ZBTB39, SLC16A11, RCL1, TPST2, DNAJB11, KLF16, AKIRIN2, SNRNP40, FITM2, HILPDA, DPP7, RPS6KL1, APBA3, MANF, POP1, DRAP1, RCE1, LRP10, COG8, NDUFB2, EXPH5, EDC3, DCUN1D2, MCM2, DPM2, STAC3, DNASE2, WDR46, ZFP64, RPS12, TRIP6, ANAPC16, ACOT8, FUCA1, GUK1, ME2, QTRT1, NUBP2, TCOF1, SNIP1, SAMM50, OAZ1, PARD6G, MAFG, ARV1, OLFM1, FOXF2, TATDN2, DDX41, ARID5A, WDR36, SYF2, STARD5, TIMM10, RNF40, PELO, IMPDH1, RPL7L1, MRPL49, DNMT3L, POLR3A, TEX261, PSMB5, SPNS1, GNPDA1, MFSD2A, GRB2, DIPK1B, LIF, SLC25A15, UQCRC1, SYT7, ZMYND19, PGPEP1, SEPHS2, SLC35E3, CRELD2, OGDH, TPRN, UROD, UBE2O, SLC20A1, POLR2G, PIAS4, SPOUT1, GSTA5, WDR89, PPARD, ANKRD33B, GPN3, GPATCH3, CCT3, CDC37, NSUN2, DPH3, SNX17, RELT, ALAS1, ALLC, CLP1, SF3B5, PPP2R1A, NPLOC4, ATP13A4, SNAI3, ATP5MC1, PITHD1, ATG4D, NME1, DDX24, ASTN2, PLEKHB2, VAX2, STIMATE, GNS, CFAP77, AXIN1, MRPS27, SMIM12, CNGA3, TEX2, GSTA4, DHX29, POLR3H, DUSP12, TM2D3, ADGRA3, MPV17L2, EEPD1, DNAJC12, RNASEH1, DNAJC11, COMMD9, FBL, SCYL1, WDR77, MAOA, MCM5, PMS2, ATP1B3, PSTK, TMEM154, RTL10, NOP9, GINS2, FAM220A, ATP6V1C1, RPLP1, ZDHHC14, TMX2, HIF1AN, ERAL1, ZNHIT3, PANX1, GSTA3, CCL5, TSEN15, AIMP2, DYRK4, ATIC, MYD88, GPRC5A, NDUFAF5, CCM2, MRPL44, H2AJ, RAB5IF, BLVRB, NLE1, UNC119B, GRK6, GCH1, AKT1S1, FTSJ3, GPAT4, ESD, SGTA, APEX1, RPL29, MIEF2, EFHD2, FBXO2, ANAPC7, NUDCD3, LRP8, NT5DC2, FMNL3, INTS10, RPS7, ATP5F1E, AHCY, USP20, CCNO, AKR1A1, CLTA, RAMP3, RPS5, SLC3A2, SART1, CDH24, HDHD5, ABHD4, PDXP, MRPL11, STARD3NL, THAP3, ECI1, DYNLL2, GDF15, KLHL25, MRPS21, WDR81, PDRG1, TIMM13, DAPK3, IGFBP4, SLC29A2, SLC38A12, SMDT1, PACC1, HNRNPAB, ELAC2, CNDP2, COX18, FAM89B, ABCC1, CNNM4, PPP1R8, RPAP1, STX6, TIMM23, UAP1L1, GEMIN2, PDCD11, SLC48A1, HMBS, LYSET, UQCR10, FSD1, TOLLIP, IBA57, DNAH6, SNAPC2, LARS2, DAZAP1, GEMIN4, ATOX1, AAR2, SDF2L1, SLC17A5, EIF1B, PROCR, CSTF1, KRT17, NOTCH4, NECAP2, CITED1, PRPSAP1, TBC1D16, SMURF1, MIEN1, PHETA1, MOCOS, IRS2, RIOX1, MRPL34, FRAT2, SLC11A1, PABPC1L, CHRNB2, PARVG, LIPA, CSRNP2, TLCD2, POLR2F, HSPB8, TFIP11, GTF3A, BLOC1S3, TADA3, GATA4, RPUSD2, TMPPE, TOM1, BCL2L13, OTUD3, SMU1, ADSS1, CDR2L, GORASP1, ALKBH4, AFP, GZMM, RPUSD4, GFUS, IFITM10, LAYN, PTGR1, POLRMT, KTI12, PTGES, PSMB7, MED24, PPP6R1, RELL2, STK16, TARS2, CCT5, MYBBP1A, NR2C2AP, LRRC24, NT5C3B, POLR1B, MAK16, IER3, PIM1, FMC1, GOT2, USP50, FASTKD3, CXCL10, U2AF1, ACOT2, TRAF1, SLC39A4, OGDHL, HARBI1, RACK1, CSTB, ASF1B, PSMD2, MRPL3, NUBP1, DUSP9, XDH, MRPS23, EMC6, WRAP53, COMMD1, TAF10, SNX19, SDHD, GLA, PRMT7, PRDM14, DGCR6, SLC6A19, MUL1, CCT7, RCOR2, RRS1, LRRC20, PPAN, PWP1, TRIM47, UQCRFS1, ZC3HC1, INTS5, TEDC2, IL36G, RANGAP1, RRAGC, SLC19A2, MAP2K2, HDGFL2, POLDIP2, MMP3, RBM42, GSTM1, SLC25A10, AKT2, BLOC1S2, GTF2H4, RHBDD1, GPANK1, FAM53A, STOM, CDPF1, CLN8, SLC66A2, EFCAB6, CERS1, DTX2, WASHC1, EPHA2, TARBP1, DNAAF5, LDAF1, EEF1E1, SPG21, TRMO, NYX, THBD, CMAS, HS1BP3, ATP6V1H, PSME3IP1, TANGO6, RAN, ZGPAT, DAP3, RAE1, CHCHD1, BLVRA, LRRC42, GPAT3, E2F6, DUT, WDR4, ATP5MG, CTSA, YIPF1, ATP5ME, SSRP1, COQ6, STIP1, ADGRA1, SEC23B, CCNF, CNPY3, MYL6B, PPIB, TMEM222, LAMC2, SLC27A4, POLR1C, RBM19, TINAGL1, NTMT1, MRPL14, NFKBIL1, CAD, RNF121, TMED9, NQO1, POLR1D, ENOPH1, BCAR3, WHRN, VDAC1, PGP, GDPD1, NGF, ALPI, HACD3, ACTR1A, BLTP3A, LRRC59, KCNAB2, FARSA, COPS6, GSTP1, GSTA1, FXR2, PYM1, PIR, DHX35, PTP4A3, DUSP3, HINT1, DOHH, NUP62, SLC6A9, RASGEF1B, COMTD1, NDUFB8, PTRH1, FDX2, THAP7, HSCB, DEDD2, CHTF18, EPB41, ICMT, ZBED5, POLR2E, EXOC3L4, PEX6, BOLA2, ASCC2, EIF2B2, TYRO3, TYW1, DHRS13, GNPTG, COA8, TMEM192, SIPA1L3, MRPL22, BRD2, AARS1, DDX18, CD63, HEXA, MCM10, H3C15, GPKOW, TRMT6, MANBAL, NOP56, KRTCAP2, HK2, CRYBA4, SMCR8, NEURL2, UTP23, GDPGP1, FPGS, DAND5, F8A1, PSMC1, WBP2, TRMT44, PSMD11, RAB34, ABCC4, TMEM129, MAFK, ABHD12, EARS2, RPL19, TAFA5, ANKRD13B, TTC27, UBE2S, CCNQ, NEURL3, TRIM28, RPA2, CDC34, MMP15, IFRD2, DUSP28, ACSBG1, TDG, RUSC2, RNPS1, ICA1, SOCS7, NDUFB4, NSMCE1, SLX1B, LIN37, UTP4, DDX39A, CREB3L3, DGAT1, KAT8, ECSIT, NT5DC3, ATP23, PARD6B, RHOD, SAP30L, EIF2B5, CDC45, LGR6, INTS11, DCTN3, RRP36, DEPDC7, INO80B, EDF1, EIF4EBP1, EPDR1, PPP1R12C, IL33R, CALR, TMC6, VPS45, YRDC, ABI3, EIF1, PHF23, FNDC4, IPMK, VPS18, OGG1, COLEC11, KCTD2, NXT1, SIRAL1, EXTL3, SUPV3L1, IMPA2, MTHFD1, MFSD1, PPIE, ACTL6A, TMEM268, GLE1, NSL1, YJEFN3, MLX, PSMD5, HMGCL, TUT1, WFS1, CGAS, MRPL17, GSS, RPL18, PCTP, CORO1B, PLCB2, DPH2, ERH, AIP, NDUFAF6, POLR2J, ID3, RPS11, DHX34, TOMM40L, ALPL, AMDHD2, NSMCE3, UBXN1, PARL, AGAP3, USP39, PPM1F, MAP2K3, RRN3, PRSS55, CTU2, NEK2, GIT1, OPA3, PVR, PLCD3, GPT2, MCM7, STRN4, PDSS2, SHF, COPRS, SLC45A3, NPM3, PLAUR, MYLK2, CFAP74, RPL39, UNG, SH2B2, MRTO4, PDLIM1, CAPN10, TOR1A, ACOT13, HSPH1, LDLRAP1, PUF60, PTPN22, INTS1, ITPA, GRWD1, POLR2D, AFG3L2, MFSD11, MRPL45, WHAMM, IFI30, SNU13, CEBPB, KRT76, TELO2, TOMM5, SLC35F6, SMIM26, GRK2, SMYD2, CTNNBL1, GAR1, PLEKHG6, ATF3, PEF1, TMEM141, RTCB, PPP1R35, PPP1R15A, SUOX, VCP, SMG5, ETV5, U2AF2, MICOS10, ITGB1BP1, ARF1, ATP6AP1, EXOSC10, ABHD8, HMOX1, PLBD2, KLF5, DERPC, PMF1, MRPL10, KBTBD4, FARS2, PRKCSH, ARMC6, SLC1A4, RCC2, SLC25A44, OBSCN, RPS6KA1, SEMA7A, RAB24, P2RY2, MBD3, TRIM62, ZDHHC16, B4GALNT3, COX10, DERL1, BOK, EEF1AKMT1, RRP9, NABP2, MCRS1, INSL6, PRPF31, SLC16A1, PREB, TAGAP, SERPINE1, TAF6L, RAB3IP, FBXO21, INSYN1, TMEM203, ENTPD5, CD300A, RETSAT, TPGS1, EEIG1, B4GALT7, BLCAP, LETM1, WFDC3, TRADD, COX4I1, EHD1, TMEM171, COQ3, TMEM97, SUDS3, XPOT, ROM1, EMILIN2, GDAP1L1, ARL6IP4, PTGS1, PIGX, HSPA1A, COA6, GTF2E1, NOMO1, HOATZ, TIMM22, TRIM63, CNOT9, DCAF12, SRP68, RPS3, GLS2, RND2, TNFRSF21, RNF181, CHCHD4, CCDC86, RAB37, IMPDH2, SQSTM1, RMI2, RGS19, ITPRIPL2, GADD45GIP1, PHB1, IER5, RTF2, HELQ, CD2BP2, LAMC3, ATP8A2, DNAJA4, RBM38, KRT8, TTLL1, ARL4C, RPS27, EID2, SCO1, PEBP1, DDX56, RANBP3, VAC14, TSKU, MEA1, RPUSD1, XPNPEP1, SLC26A6, PHLDA3, RNH1, EXOSC2, KLHL22, INPPL1, LSM1, SLC35E4, DUS2, DDX23, ADH5, ANGPTL2, QRSL1, LAMP1, ATP6V0B, AATF, RAB4A, RIPK3, SLC25A33, EEFSEC, TWNK, GLRX5, PDCD2L, FRMD8, TESK1, PTGES2, NDUFS6, TAF12, MTLN, TBL3, BRI3, U2AF1L4, TEX52, CCT2, DDX39B, PFDN2, ABHD6, CERS2, CDK4, GART, NDUFA11, BCL2L1, PSMD3, TNFRSF12A, HOMER3, TRIM27, TNFAIP2, NOB1, WDR74, TENT5C, LSM3, OSGIN1, ARPC4, POR, GALNT16, POMP, NRXN2, NFKBIB, TUBB4B, CMTR1, DNTTIP1, CLUH, WDR93, CHEK2, NOL6, TMEM214, CDCP1, DGAT2, EIF2B4, PDHX, COX5A, COX14, SIVA1, OPTN, DDX49, TRNP1, DHX30, SLC12A9, NANS, PSPH, OTOG, COA7, MTA2, PPP1R16A, RMND5B, KANSL2, TMEM115, MOB2, KCNN1, MICU1, DOLK, MLST8, KAT2A, OSTN, DNPH1, PLPP2, SWSAP1, LTA, KDSR, PLCG2, NCDN, UQCC1, TLE1, PTTG1IP, TRAPPC4, TGM3, PDXK, RANGRF, ELFN1, UNC45A, BRAP, NSUN5, MRPS24, AMIGO1, SIN3B, AAAS, VPS16, ERCC3, GPS1, ATP6V1E1, KARS1, RHOBTB2, RPS19BP1, POLR2I, PDHB, PGAM5, ARFRP1, NUP85, ALG2, E2F2, FKBP5, TMEM121, NDUFC1, SLC43A2, SDF4, TMEM143, DGCR2, HGH1, TRUB2, B3GALT6, PGD, RIOX2, PFAS, LZTS2, NKIRAS2, MON1A, RHPN2, HYOU1, WTIP, ACSL6, SRSF9, REX1BD, EIF2B1, VPS72, NGDN, ZBTB40, GABARAPL2, CLBA1, HSPA14, MAD2L1BP, CFAP298, RAD51, ERP29, PUS7L, SLC7A11, MCRIP2, TONSL, PRPS1, PRPF19, SMG8, ABCF1, RER1, FIBCD1, ATAD3A, SLCO4A1, C2CD2L, ERN1, ZNF394, HSPA8, PPP5C, STUB1, SMOX, B9D2, ATP6V1F, MYRFL, GUSB, ENDOG, ABHD3, FHDC1, ALOXE3, PSMG3, SENP3, E2F1, UFC1, PEPD, UBQLN4, MAD2L2, SACK1H, EIF6, TNS4, ORMDL2, PLEKHM1, GOT1, AMPD2, GPRIN2, CIB1, SLC35B2, GGA2, TMEM179, ELP2, TAMM41, LSMEM1, DNAAF10, OSER1, PLA2G12A, CYC1, MRPS7, SIAH2, RNASEK, DGKD, WDR5, RNF10, RPS27L, CLCN2, CD300LB, NDUFB1, CCT6A, AQP5, LBHD1, ABHD17A, MRPL12, LRRC14B, ATP9A, SEC11A, DDIT3, CCDC107, TEDC1, PLIN2, CTU1, PSMD8, DHRS7B, ADI1, SLC43A3, ELAVL1, USP10, H3C11, RPAIN, BCL7A, MRPL57, RFLNB, GRINA, LMTK2, RPL36, EXOG, RPS21, NDUFA7, MRPL20, SNRNP35, ACAA2, CPSF4, TTYH2, LAPTM4B, EFNA1, DRC9, NINJ1, UPF1, AMPD1, AFG2B, CISD1, CNBP, YARS2, RNF157, EIF3K, HAVCR2, GCN1, TYMP, COTL1, NUDT1, UBE2G2, BAMBI, TMEM151A, KRI1, IMP4, MEPCE, GPX4, GSR, RNF185, MCOLN1, SNTA1, TAF5L, TNNT2, ATP6V1G1, MCAT, DHODH, GTF2F2, HMCES, RUVBL2, USP5, NT5C, PSMG4, MED22, TXN2, MACROH2A1, FOXK2, PSMC3, LRRC14, TIMM29, SRP14, CPTP, NDUFA10, CCDC124, SPAG4, NDUFA9, KLC2, MED29, FAM174C, FGFRL1, PMM1, CHPF2, CDK9, HAX1, QDPR, SELP, DOK1, SLC16A13, PLOD3, DHX8, PPA1, BATF3, L3MBTL2, RAD23B, USB1, MROH1, NMT1, SINHCAF, GCAT, MGME1, TWIST2, ZFPM1, DNA2, GFM1, ATP5MC3, DDX28, ZSCAN25, ATF6B, COPS9, PHF5A, VCF1, RHEBL1, MYOM3, CCDC24, UBTF, SLC41A3, OTUB1, PCSK4, GEMIN5, TBC1D13, ABCD4, NT5M, DDX11, ITGB7, JAGN1, MPZL3, ANKRD9, TOP1MT, GPR132, DDX54, NR2F6, ABHD1, MIF, RPS8, HSPBAP1, MAZ, PPP4C, TSR3, MRPL28, NOP10, CDC6, DEGS1, MYBL2, TFPT, B3GALT4, CUTA, RAB40C, GBA1, CXXC1, WDR18, POLDIP3, PDZK1, WIPI2, GPC1, EGFLAM, ENTPD6, AAMP, ARL4D, SAP30, ESS2, CENPV, RPL38, UCK1, TUBG1, ZFYVE19, TMCO4, BUB3, MED30, CELA3B, DCAF15, XYLB, NUDT3, DHPS, LRRC47, SLC5A6, WDR73, KCMF1, SUV39H1, PECR, ALDH3A1, ESYT1, M1AP, SNX11, PCNA, ZFTRAF1, CDC42SE2, BRF2, BAP1, CALR3, ASNS, PRMT3, NDUFA2, DDX21, TDP1, PITPNM2, SNX8, VGF, BCCIP, PREP, SUMO3, MED10, NPHS1, UVRAG, CHCHD2, CCDC92, CCNE1, ATG14, HROB, FAIM2, WDR70, EEF1A2, ELOVL4, MREG, MRPS18A, DDX27, PSMA7, SH2D6, NXPH4, TMEM14C, POLD1, LSM11, NUTM1, RAP1GAP, CENPS, SHMT1, RUVBL1, SH3BP2, WDR25, CCDC51, TRAF2, ATP13A1, ACTR5, LRRC71, MRPS18B, RPS25, NHLRC3, KCNN4, FLCN, SAYSD1, LAMTOR4, PWP2, VASH2, SLC8B1, ARPC5L, SLC25A38, PSMC2, VPS37B, NDUFA8, MOCS3, ORAI2, ISYNA1, SMCO4, RABEPK, NUP93, SCO2, RDH13, HTRA1, GTF3C4, METRN, SGF29, MUS81, OXNAD1, NME6, RFC3, SLC40A1, HEMK1, FIZ1, NUP188, CTSZ, ADPRS, TRIB3, ARMCX6, SORD, TMEM38B, ORAI1, MTCH2, CCDC22, BEND3, DRG1, INO80E, CILK1, ANGEL1, RPP14, COMMD2, SURF2, CCRL2, GTPBP1, RNF41, CDT1, RBM14, CRCP, UBAP1, LYPLA2, POLA2, GALNT11, VPS33A, CHAF1B, MMP24, MRPS16, TXNL4A, MARCKSL1, TMEM11, M6PR, SLC16A10, FMNL1, SEC61B, PYCR2, ZSWIM7, TRAPPC10, WRNIP1, PLB1, MECR, CHD1L, ATP6V0E2, AKAP3, GSTO2, GRHL1, ITPRIP, IL4I1, PCID2, CGREF1, CREB3, NCF2, LRRC28, PSMD4, ESAM, SF3B4, SRPK1, TGIF1, ATXN7L2, CYTH2, PHC2, SLC22A4, CYP2U1, PEX16, AFG2A, CYSTM1, FBXL6, UBB, EIF4H, RCC1L, AURKAIP1, SLC25A19, YKT6, GABARAPL1, GCDH, SGSM3, EIF4A3, CD93, AUP1, ILRUN, POLR2C, AVEN, CYB5R1, FKBP4, SLC25A25, LPIN2, HSD3B7, FUCA2, H3C13, CHMP1A, BDKRB2, MRPL16, ACADS, EIF4A1, THYN1, TCF23, RPP21, ALKBH7, EEF1G, RENBP, ID1, RRP8, CLN5, RBM47, ARFGAP2, BID, HFE, RPL37A, PARP1, ZNHIT2, PHF7, UCK2, RPS6KA2, DNLZ, ZSWIM1, PSAT1, NUDT6, POLR1A, SLC6A8, PSMG1, FBXW4, WDR55, DUSP2, NUDC, MRI1, SLC35B1, ATP6V0C, MRPL40, EXTL1, UBTD1, KRT5, EEF1D, POLR3E, PISD, OIT3, NFATC2IP, DDX31, HAGH, ALDH3A2, GSTO1, RRP7A, TBKBP1, UBC, PRDX5, TOR1B, PRICKLE4, RBBP4, SMAD7, POP5, STRIP1, MTFR1L, LRWD1, MRPL9, MRPS11, REPIN1, PGS1, ARIH2, SETD6, SLX9, H4C1, EIF1AD, ATP6V0A2, TOMM6, TMEM109, RPS14, RETREG2, VPS8

Column: PTR-40-6154-s001.xlsx-Sheet1-Unnamed_98
Genes (1348): RPLP2, TRAIP, OGFOD3, RBM38, IVD, PPP1R35, DHRS7B, GPN2, NME2, ATOX1, RHOBTB2, ZFAND2A, PSMG3, CHAF1A, GUK1, EIF3D, B4GALNT3, GPC1, LCMT2, STUB1, NINJ1, POLR2A, MREG, PDZK1, CCDC152, WARS1, ZNHIT2, CDCA7, HEMK1, LTBP3, KRT16, EPPK1, NEIL1, KCNJ14, MRM2, MAN2B1, RXRB, CHMP1A, CLN8, AP5S1, AAR2, MMP10, CDK5RAP3, RAB43, COX4I1, MRPL4, FASTKD4, CDC34, GCN1, MSMP, DOLK, SNAI3, ZNF394, POLR2E, GSTO1, ATP5F1E, KCTD19, CENPS, SLC25A39, SLC25A5, ZFPM1, FOXRED1, DRAP1, SLURP1, ALG2, GSTA5, UBAC2, GNL1, CYP4B1, CRLF1, OMP, MOCS3, DCHS1, KSR2, MPV17L2, ENO3, GET4, SLC66A1, THEM6, MRPL12, C1QTNF1, ENDOG, RAP1GAP, COQ6, CHRND, CLPP, FAIM2, H4C8, IMP3, CPT1A, COX5A, TWNK, MRPL17, EXOC3L2, TRAPPC5, RHOV, NUBP2, RNH1, LRRC8D, USP20, MFGE8, PHOSPHO1, VSIR, FUCA1, SART3, SPSB3, MAB21L3, TMEM132A, ELOVL4, SUMO3, TNFRSF12A, FMC1, SARDH, COL14A1, USE1, LANCL1, WRAP53, PSMB3, CD151, CCDC124, POLR1C, RPS27L, GNB1L, QRSL1, SF3B5, SMOX, SLC25A33, SLC48A1, PSMB10, IBA57, SMIM7, ACKR2, CISD1, RNASEH2C, GINS2, LGR6, NDUFB6, EEF1B2, TMEM119, FAM174C, MRPL22, ICAM5, ZSCAN2, ARFGAP2, IER3, ATP1A3, EIF5A, ARPC4, METTL13, ADPRS, METTL22, TAF7L, TIMELESS, WFS1, IMMP2L, PLB1, DUSP9, PRPF19, CD72, B9D1, ACSBG1, ASIC1, ETS2, HYOU1, FIBIN, IL4I1, ATAD3A, ADAMTS15, KLC4, MAZ, TBC1D17, SNRPB, NDUFA9, POLR1E, EGLN2, OSER1, FLCN, MRPL10, LRRC14, RIOX1, DUSP28, NUDT6, DDB1, MED29, ATP5ME, DPH1, TMEM79, APRT, UNG, CDCP1, TSPAN4, ENTPD5, TAF6L, AK1, ATP6V1F, TSSC4, FEM1A, WDR18, ADCY3, U2AF1, PRDX1, NGEF, L3MBTL2, TMEM143, TMEM53, SMDT1, MCM2, CUTC, BCAT2, HOMER3, ATP5MC1, ZXDA, CHMP6, PSCA, LRRC4B, RPS11, SYMPK, NADK, DDX39A, AWAT2, MRPS26, ASTN2, NMNAT3, RAB5IF, POP5, TOR4A, ELP5, MRPS34, RBM19, SHF, UHRF1, L1CAM, ANAPC11, HAUS4, RBKS, BCKDHB, PIN1, DHRS13, NDUFB9, EXOSC2, MON1A, LAMTOR4, S100A3, CCDC87, GATD1, RBM15B, REX1BD, BOP1, RBBP4, RNF183, PSMB6, SLC43A2, NAA10, PPT2, EEF1D, MRM3, RELT, PEMT, PLIN4, SORD, IGFBP4, CIMAP2, ODC1, SLC25A10, EPHX1, GPR19, NME3, TMEM37, COA3, USP50, TRMO, EIF4A3, MCM6, GTF3C5, ARMC6, DDOST, HMCN2, RPLP0, MCM5, HEXA, SH3TC2, SSTR5, TXNL4A, KCNAB2, ETHE1, ISYNA1, JRK, WDR81, MEAK7, NOC2L, ANGPTL6, RPL19, MAGEB2, EXTL1, TEDC1, ZNRD2, MECR, THSD4, PRSS36, SCO2, VNN1, ZMYND19, TYMS, MRTO4, PSMB4, UBA52, PRMT1, SPTBN4, VTCN1, SPSB2, TMEM106C, GLE1, CFAP298, MUL1, ABHD17A, FGF21, PCBD2, DHPS, CEBPB, CELA1, RPS16, UFSP1, PYCR2, CATSPERD, VMA12, FTL, DYNLL2, MFSD11, LONP1, RPS3, AP2S1, STRA6, POLR1B, CDK2AP2, MCM10, PTH1R, DAP3, MYCL, NFKBIL1, MED8, PTPRN, PARL, RAB37, RTL10, DHODH, H2BC12, HMGCL, NOS2, MAMDC2, CCNE1, RORC, ADCK5, PHETA1, POLL, DDX39B, SPATA13, CMTM5, KRT5, DGAT2, INTS1, TMEM98, LRRC24, CNGA3, RPS19BP1, PALD1, MTFR1L, SUDS3, GSS, C1QBP, PSME2, ASGR2, KCNJ6, ZBTB3, EXOSC5, ZC3HC1, CHCHD6, AHCY, GEMIN7, HMGA1, SIL1, FGF6, TXN2, TEF, CFAP161, BDKRB2, CCDC85B, ACAD10, HYAL2, NDUFS7, UQCRC1, IL16, IMPDH2, REEP6, UBR4, PLET1, FDXR, GSTA2, NHEJ1, ST3GAL3, PEX16, PRCD, COMMD1, AGT, DGCR6, ECH1, ARHGEF10L, BAG1, MRPS18B, EEIG1, ARHGEF19, INPP5D, POC1A, PTRH1, TECTA, CD320, PEX6, TUFM, HGH1, DRC9, SOD1, LRRC14B, HAUS8, SLC39A11, EEPD1, LSM1, GSTO2, PTGES, AVIL, CARD14, ATP6V0E2, COASY, SLC6A9, GUSB, ZPR1, POLA2, DCTD, TRMT61A, PPIE, DUSP4, KLK10, CAMK2B, KCNN1, IL12RB1, TBC1D2, AIP, NDUFV1, ALDH16A1, CD300LB, PSMA7, PAFAH2, FCSK, NUDT1, PITPNM2, TWIST2, MAD2L2, NUDT22, RRP36, FUT7, CHTF18, TP53, OGFOD2, CYTH4, DEDD2, RGS4, NLE1, AVPI1, ATP9A, SLC8A2, MICU1, SMIM12, BAX, ITGA3, RPL37A, ARFRP1, GRTP1, ORAI1, KCNMA1, PIH1D1, SAE1, EPHX2, NOMO1, CD63, CLBA1, NUDT8, GRPEL1, POLRMT, IGFBP6, RUVBL2, PTPA, RPS19, CASS4, MRPL53, DOHH, MRI1, ADSL, ANGEL1, HSPB8, NOP9, RPL8, SMG5, AKAP3, RDM1, ABTB1, INSYN1, NCAPH2, VGF, SNAP47, PRSS16, ALG1, STOML2, WDR25, PRDX2, SLC41A3, GSTA4, LEF1, SNTA1, CRELD2, TYW1, BBLN, ENTPD2, CUEDC2, SLA, TMEM203, EHMT2, SYN2, FBXL6, KCNN4, UBE2T, SLC5A6, CCDC184, CLUH, PHF5A, TTYH2, CDH24, ADGRB2, MCM3, FTH1, FRAS1, TIMM22, PSMC4, AGRP, NR1H3, PFDN6, EIF3G, SUMF2, PSMG1, RPA2, VPS51, EIF1, SERGEF, UAP1L1, MRPL45, ERCC1, ELP6, SLC15A4, AP1B1, UPK3BL1, PLIN2, PKP3, ACAA2, ABCB6, RGS12, MCM7, LTBP1, MED22, SLC39A3, B3GNT3, GLUL, WDR89, CLPTM1, TYMP, ZDHHC14, SIN3B, SLC35F1, HSPBP1, STOM, LRWD1, POP7, P2RX7, PDK4, KRT8, PRPSAP1, SBSN, PGD, RPS13, SDSL, DNMT3L, SLC35B2, UFC1, EIF6, ZKSCAN5, KCNH2, ABI3, SMARCB1, OLFM1, VWF, PTDSS2, ATP5MC3, EIF3K, EEF1G, NDUFS2, AOC1, MGAT4B, M1AP, PTPRT, RND2, PEPD, PRTG, OGG1, ZC3H10, TCF19, KCTD2, TONSL, ZBTB17, ALAS1, ALLC, PPP1R14B, FANCG, BOK, WFDC3, ATIC, GSTM1, TAF10, HINT1, GTPBP1, EIF2D, IKBKG, GML, MED28, TKFC, NNMT, OASL, OXLD1, KLF11, SUOX, LIG1, SORCS2, COMTD1, SHMT1, PPM1G, NDUFB1, MYBBP1A, DET1, FGFBP1, A4GALT, CDSN, SDF2L1, KHK, GALNT10, LY6D, ACY1, NUDT16L1, MIEN1, NDUFA10, RUFY4, METRN, FHOD3, HMOX1, POLDIP2, HROB, ATP5F1B, SEMA4D, JOSD1, NXT1, TMEM202, SLC39A4, AARSD1, TESMIN, PNPO, RTN2, HRCT1, NEURL3, SLC1A2, ETV4, NTMT1, WDR83OS, EXOC3L4, DRG1, UCP2, TSPO, RPL36, CMSS1, PIGV, GPATCH3, IL36G, TSEN34, SQOR, GPS1, CAD, FAAH, TNFRSF9, ESD, MIEF2, MKS1, ITGB2, VARS1, GEMIN5, NHP2, PSMD2, ANAPC7, COLQ, GFER, UQCR10, GTF3A, IFT172, CNDP2, TREML4, SLC38A7, ADA, UCK1, EIPR1, LGALS7, TK1, NELFE, RRP12, MINDY1, TOR1A, CCNO, PNPLA7, NME6, KARS1, NUP85, TMEM160, LIPE, INTS5, PHLDA3, IL4R, SF3A2, PYCR3, CTSW, NDUFA8, TSKU, RPS14, NAPSA, DUSP12, ITGB7, ITPA, ARV1, KIF22, TRUB2, B9D2, ACADS, PSMD4, ANKS1A, FMNL1, H3C11, FBXL15, NCBP1, INTS11, GLMP, COQ7, NOP2, SMPD2, ALDH9A1, PGLYRP4, POLR2L, ACADVL, KRT76, DDRGK1, NIPAL3, GRWD1, WIPI2, TMEM121, RACK1, CDCA5, SNRPD2, IL17RC, CIAPIN1, OTUB1, DNAAF2, PPCS, PITHD1, ADAMTSL2, NPLOC4, NT5DC2, BRME1, TIMM50, KLHL36, B3GALT4, TIMM13, VPS33A, DOCK3, DPEP1, ACOT7, CADM4, DCXR, FEN1, GRK6, RANGAP1, SPI1, TRAF1, RPA1, BCKDHA, DCPS, TNS4, FBXW8, COQ9, FAM180A, SNF8, NCF2, EEF1A2, U2AF2, EIF3B, FETUB, UROD, PLXDC1, MTIF3, ABCC4, NOP16, AEN, PKP1, DNAH6, BLVRB, ATP13A4, RMI2, SH2D6, PLPP2, TFPT, MRPL11, CYFIP2, CTSD, MEA1, ALS2CL, ATP13A2, MYL6B, SLC25A20, HTRA1, NANS, TRIM66, INKA1, ALDH3A1, RUVBL1, RDH13, TMED1, MEP1A, CTU1, CDC45, EEF1AKMT4, DBP, U2AF1L4, SLC40A1, HPDL, PXMP2, MRPL16, EML3, CYC1, RELL2, TIGIT, PAQR3, CHCHD2, CHAF1B, HTRA2, COMMD2, MLPH, DUT, ALPL, POLR2H, DTYMK, ZNF423, NRDE2, SHMT2, TNFRSF21, MRPS7, ASCC1, EIF3I, ACOX2, CAMK2A, GPAT3, ITK, IRF2BP1, UPP1, DEF8, MYD88, AVEN, CBR3, C8G, SLC10A3, PARVB, KLHDC4, GJC2, SLC16A10, ROM1, TIMM10, ADPRH, ADGRA1, RETSAT, BTG1, RPS5, MOCS1, RPL18, ETFB, MRPS18A, DYNAP, PSMB8, SAMM50, ST6GALNAC4, NYX, CCT3, GFUS, KLK14, POLR2I, NSMCE1, CNPY2, CHD1L, AIG1, AQP3, MTERF4, CIB1, MAP2K2, KLHL21, F8A1, MRPL44, CDPF1, WRAP73, PEBP1, TARBP2, EPS8L2, YJEFN3, DDX41, UXT, MRPS6, H2AJ, GDAP1L1, MYDGF, SDF4, CCDC107, AMDHD2, NDUFB8, MCAT, LRRC61, PSMC5, OGDHL, PSMB5, RECQL4, PPIH, MAF1, GSR, MRPL3, MRPS24, TMEM238, HDAC5, TENM4, CAPG, NAT9, FAM221B, C12orf57, PGAM5, SLC2A8, EIF1AD, SDHB, BPGM, ARHGAP22, UBXN11, YIPF1, SLC12A9, ZNF750, IFRD2, PSMC3, SLC19A1, TFCP2L1, NUDT15, NME1, OBSCN, TMCO4, RAD51D, GIPC2, POFUT1, SCRN2, MCRIP2, ASF1B, NDUFS6, ABHD4, ALDH3B1, ACAP1, HTATIP2, SLC15A3, PET100, NDUFS8, GSTP1, PWP2, PDLIM1, PUS1, USP39, LEMD2, NUBPL, HDHD3, PNKP, VAT1, SWSAP1, TMEM205, PDCD2, RRP9, NQO1, CALR3, VPS25, TFAP4, MPZL3, CSRNP1, SBK1, ATP8A2, TRIM27, SLC20A2, CYP26B1, GLRX5, LRP4, HINT2, PARD6A, DNPH1, GALNS, FCRLB, ALYREF, UBA1, SAC3D1, GSTA1, MXD3, CMC2, MMD, N4BP3, FBXO2, TCF23, BRI3, DUOX1, PROCR, PTK7, SMIM20, LRRC51, COPRS, NUDT14, MIGA2, TMEM14C, MMP3, SOAT2, DES, PRMT7, CRACR2B, NR2F6, COQ4, PRR7, SLPI, GNAT2, TMEM158, RFC5, MAPKAPK2, SPC24, EIF3F, THAP4, GOT2, EIF2B5, PARK7, THOP1, MRPL34, NRXN2, FLRT1, PLA2G12A, LMNB2, EFTUD2, UBE2R2, PLAUR, SYN1, DAND5, OAZ1, NDUFS3, CCT7, PSME1, POLD1, TBL3, MYBL2, GPAA1, IFT27, GRHL2, MED18, GCSH, HACL2, GSTA3, IFT140, PSMD13, WDR93, RPL39, ALAD, NWD1, PMEL, NDUFB7, GJB4, TAB1, TMEM229B, COTL1, PDCD2L, RCL1, RANGRF, GDPD1, CHCHD10, DDX54, TUBA1B, CFAP184, RPP14, PARS2, RSPH6A, HMGCS2, NUP93, E2F2, RAB20, KLK6, QDPR, CAMKV, EDF1, RNF187, SNRNP25, WDR74, UMPS, ADAM11, SAP30L, EEF1AKMT1, DUSP2, ALKBH7, TRAF2, TMEM120A, RAN, NELFCD, WDR73, SRSF9, FXN, DCTPP1, MTHFD1, GPR84, FKBP5, GADD45GIP1, GTF2H4, ENTPD6, DIPK1B, POLR1A, ATP8B3, ZBTB7C, UBB, MINDY4, DNAJC12, CRISPLD2, PPA1, FGGY, LPO, KRT14, SLC33A2, SNAPC2, DMKN, TSFM, PGPEP1, AP1S1, AFP, YRDC, RHPN1, BCL2L15, TXNRD2, SLC22A5, CCR7, TEDC2, MIPEP, DHRS3, CCDC22, MRPS16, TNXB, NIP7, PCTP, TMEM179, CLPTM1L, DHDDS, WTIP, ARPC5L, DHX34, FRAT2, PMM1, ABCC3, DGKZ, CHID1, ELOF1, FRMD8, RETREG2, GATA4, COX7A2L, SSNA1, ASGR1, TRADD, RENBP, ABHD8, GPANK1, USP5, MSLN, PINK1, RCC1L, TSR3, TSPAN5, RFC2, NKIRAS2, ADI1, PPP1R11, TALDO1, MTG1, CNPY3, TGM2, EXOSC4, COQ8A, CHPF, BAD, PIK3R5, DPCD, SF3B4, NAGPA, NOL6, NR1D1, H2AZ1, RHOD, IMPA2, SIVA1, MYO16, SHKBP1, TPGS1, UQCRQ, VRK3, BRICD5, TMEM147, POLR2F, RNASEH2A, LRRC73, BUD23, OTOG, TRIM28, PTGES2, ATP6V0B, SERPINA9, ITGB5, TNFRSF1B, ATP2A3, KLK9, PCDHA9, GPX4, TBCB, FER1L6, NKAIN1, NUTM1, TMEM109, ACSF3, RFC3, EMC6, PRKAR1B, NCAPD2, HSD17B8, SPG7, USH1C, LIPA, DYRK3, ANGPTL4, NDUFA7, VPS11, SERP2, BOD1, CCDC51, TUBGCP2, RASGEF1B, DYRK4, TBCD, PRDX6, SPG21, RAD51, CYP1A1, SLC35H1, SQSTM1, PADI2, GART, PRPF31, FSD1, MCRS1, DDX56, RPLP1, S100A6, SLC37A2, RAB34, UQCC2, TRAPPC2L, PSMD9, ATG101, KRT17, PHGDH, PTPN22, SLC35E4, CLPB, SLC25A26, XDH, FAT2, GALK1, CBR1, GET3, SNRNP40, LRRC46, BAMBI, DARS2, DPP7, SPR, MRPL2, TMEM141, ZFYVE19, ZSWIM7, NUBP1, PES1, PDE1B, YBEY, NTN1, TOMM22, TMX2, PHB1, MVB12A, CHTF8, CPNE5, DPH3, ALDH2, RHEBL1, DNAJB13, PTGR1, GPN1, NMRAL1, NOL9, RAB31, EMILIN1, SHLD1, ELFN1, ABHD12, TMEM38A, POLR2G, SHQ1, HSD17B10, COMMD5, GTPBP3, PRKCSH, TYRO3, SAYSD1, CD300A, RGN, SEPHS2, BOLA1, SLC11A1, CDC6, TOMM40L, MRPL28, HSPBAP1, TMC6, BYSL, MYRFL, E2F1, CDT1, BRF2, TRIM45
